Gene lists read by software from the paper's tables and supplementary files (Rummagene). Names were converted to human gene symbols, whatever the organism studied; row order is not kept.

Genes (57): POTEM, TBX18, FGFR3, SLC22A16, CIPC, UFSP2, NKX2-2, MPZL2, GUCY2D, TEX29, APOL1, COL7A1, DMTN, GPX3, ALX1, IGSF9, SUMO4, RSPO2, EIF5B, ELAPOR2, TOB1, RTP3, EIF4EBP1, NOP2, CNTD1, MAPK7, GYS2, DNASE1L3, GSTO2, CACNG6, SLC35E3, TTF2, HDGFL1, OASL, TMEM252, AP1M1, RORC, GREB1L, GHRH, SHOX2, IER2, MYOZ3, SMIM3, HPS5, KCNAB1, UGT2B10, RPS11, HUS1B, TMC3, HBG1, ATG13, IRF7, NTM, EYA1, NOD2, FOXA1, HIKESHI
Column: 1753-6561-8-S6-S2-S4.docx-0-Gene_Symbol
Caption: instances by fast correlation based feature selection largely reduced the feature vectors space from 20,53**4**  Additional file 4Gene symbols and gene names and literature validation of the selected genes after feature selection. This file consists of 62 genes selected by feature selection in the study and gene names annotated by DAVID-gene name batch viewer (http://david.abcc.ncifcrf.gov/). Literature validation of 42 out of 62 genes for involvement in renal cancer, renal disease, including disease association for cancer progression, & biomarkers in other cancers is given from literature and Gene Cards (http://www.genecards.org/). The file is in .docx format and can be viewed using any document viewer like Microsoft Word  Click here for file

Paper: PMC4202178
